Paper: PMC10243915 (part 5 of 17)
Source: Rummagene, which extracts columns of genes from supplementary tables. Genes are given as human symbols even where the study used another organism, and not in the table's order.

Column: uxad037_suppl_supplementary_table_s1b-table_s3b.pdf-214-AR
Caption: response to symbionts, defense response to viruses, and transcription coregulator activity (Fig. 1C–F and **Supplementary Table S2**)  Click here for additional data file
Genes (31): EVI2B, TSSK1B, NDST4, FPR1, SNRPA, BRINP2, AHNAK, PUM3, AKR7A3, EPHA10, SCYL2, STX6, COL26A1, LRRC37A2, DOHH, ABRAXAS2, DTX1, KBTBD4, RBCK1, PPME1, KLF12, DNAAF10, NEDD4, CEBPE, COL1A1, SORD, PCDH11X, ALDH16A1, TRMT10B, DXO, FKBPL

Column: uxad037_suppl_supplementary_table_s1b-table_s3b.pdf-215-B3GALNT2
Caption: response to symbionts, defense response to viruses, and transcription coregulator activity (Fig. 1C–F and **Supplementary Table S2**)  Click here for additional data file
Genes (37): NRXN3, KRT12, JPH3, GUCA2A, MYPN, PLTP, PPP1R14A, POU1F1, SPAG7, PFDN1, SNX18, EIF2B5, FBXL6, C12orf57, TRAPPC3L, CPLANE1, PCDHB12, SKP2, TYSND1, MAPKAPK3, E2F8, VWC2, ZNF638, ZIC3, LDB3, ITPKC, PPM1M, KCNK13, TAC3, UBE2D2, SNRNP27, GRHL1, COL1A2, H1-4, PSME3, TMEM95, ARL3

Column: uxad037_suppl_supplementary_table_s1b-table_s3b.pdf-216-AP3B1
Caption: response to symbionts, defense response to viruses, and transcription coregulator activity (Fig. 1C–F and **Supplementary Table S2**)  Click here for additional data file
Genes (38): ATPAF2, HAMP, OGT, SH3GL2, WHR1, PTPRN, CIMAP1D, ETFBKMT, SRSF5, TOX4, LHFPL2, CHURC1, HRCT1, CSDE1, MISFA, SIPA1L2, LPAR5, ANKRD55, CYB5B, CIDEB, NLRC4, DAPL1, RTL8A, BRSK1, RPL35A, CCND1, C5AR1, SSPN, PKIA, MTCH1, PLA2G4C, XK, RET, GARIN5A, PCSK1, MRAP2, ABTB2, KRT6A

Column: uxad037_suppl_supplementary_table_s1b-table_s3b.pdf-217-ZNF251
Caption: response to symbionts, defense response to viruses, and transcription coregulator activity (Fig. 1C–F and **Supplementary Table S2**)  Click here for additional data file
Genes (34): NMNAT3, TTC27, RGS2, TSPAN10, TMEM214, ELAPOR2, S100P, DHRS7, ACRV1, PRKAB1, YOD1, AMMECR1L, CCDC121, PAFAH1B3, WRN, HTR1D, HMGCLL1, BRMS1, PIAS2, CSPP1, LRRC8D, ARHGAP20, CDK5RAP2, HOXB3, SEMA6D, P2RX2, PSTPIP2, ACRBP, CNST, BTRC, RCC2, KIF2B, TFPI2, IL20RA

Column: uxad037_suppl_supplementary_table_s1b-table_s3b.pdf-218-CARHSP1
Caption: response to symbionts, defense response to viruses, and transcription coregulator activity (Fig. 1C–F and **Supplementary Table S2**)  Click here for additional data file
Genes (32): GATA3, PSMB3, CD79B, HHIPL2, SLC22A5, MRC2, GTPBP6, PATL1, SPINK2, BICD1, RPS6KA3, SLC12A5, NGEF, ARG2, CCDC68, RAB33A, MGAT4A, ADCK1, PPT1, PNPLA6, UBE2W, CEMIP2, ORMDL3, SDAD1, PNPLA3, PDZK1IP1, FLT1, IL1RAPL2, COA7, MYL10, CRIPT, VASH2

Column: uxad037_suppl_supplementary_table_s1b-table_s3b.pdf-219-PINK1-AS
Caption: response to symbionts, defense response to viruses, and transcription coregulator activity (Fig. 1C–F and **Supplementary Table S2**)  Click here for additional data file
Genes (35): TIMM13, DCTD, CORO6, PPP1R26, FKBP10, SOX6, SLCO1A2, PRR36, CASKIN1, PTX3, PARP16, KCNH4, KATNIP, ATP10B, GNRH2, TTC19, MINDY2, RBM33, CABP4, CORO2A, LMLN, APOOL, PLAG1, ACSM2B, SLC60A1, SLC25A4, PPP3CB, CAPN8, ANO10, UBE2J2, NUP85, HSF1, NALF2, BDH1, PAPPA

Column: uxad037_suppl_supplementary_table_s1b-table_s3b.pdf-220-LOC643549
Caption: response to symbionts, defense response to viruses, and transcription coregulator activity (Fig. 1C–F and **Supplementary Table S2**)  Click here for additional data file
Genes (36): IFT46, TMEM8B, ZKSCAN8, SNX22, NKIRAS2, RAPGEF5, ADAMTS19, GCA, DTD1, FAM186B, TPRG1L, SESTD1, ZNF891, B3GALT6, TMEM38A, PRR16, IL9, CHRM5, THOP1, STRN, OR1J4, RHCG, FAM107B, SDR16C5, DPEP3, EMID1, KCTD6, MALL, LCN6, ACTL7B, LIMA1, MMP2, ST6GALNAC5, NTN3, ANKRD1, ELF4

Column: uxad037_suppl_supplementary_table_s1b-table_s3b.pdf-221-JPX
Caption: response to symbionts, defense response to viruses, and transcription coregulator activity (Fig. 1C–F and **Supplementary Table S2**)  Click here for additional data file
Genes (33): ECHS1, NEURL3, GK2, RASGEF1B, COG7, RHOC, ZNF217, CHID1, TCHP, ADARB1, NGFR, BCAT2, GATA5, IFNK, IFFO1, TRPM3, GJA3, CACHD1, SLC6A4, DPP4, KIR3DL1, ACSBG1, NMB, RNF10, CROT, RLN1, CXCL8, FAXC, MRPS11, INPP1, NTNG1, DNAAF6, GRIK1

Column: uxad037_suppl_supplementary_table_s1b-table_s3b.pdf-222-SNX31
Caption: response to symbionts, defense response to viruses, and transcription coregulator activity (Fig. 1C–F and **Supplementary Table S2**)  Click here for additional data file
Genes (26): MILR1, HTR1B, LRRIQ3, ACER3, DNASE1L1, PANK3, AMACR, ASF1A, OR51I2, IAPP, TMEM97, AADAT, TTC7B, DHRS1, BLOC1S3, SMYD2, ERBIN, TUSC1, TET2, KRTAP1-1, TRMT5, AFG2A, APPL1, TRIM7, WDR11, GALR2

Column: uxad037_suppl_supplementary_table_s1b-table_s3b.pdf-223-LINC00417
Caption: response to symbionts, defense response to viruses, and transcription coregulator activity (Fig. 1C–F and **Supplementary Table S2**)  Click here for additional data file
Genes (32): MAN1A1, SAV1, F11, MAK16, DNAAF3, GYPC, DENND4A, GNLY, ECE1, OR51B2, TMEM101, TXNL4A, ABCC4, PTCD3, CRH, LCNL1, CAPN11, CHRNA6, POFUT4, ZNF341, NPAS1, IPPK, TTC9B, HPGD, CXCL14, FBXW7, FKBP3, HLA-DMA, RANBP1, ERICH1, TMEM267, PEAR1

Column: uxad037_suppl_supplementary_table_s1b-table_s3b.pdf-224-KRT37
Caption: response to symbionts, defense response to viruses, and transcription coregulator activity (Fig. 1C–F and **Supplementary Table S2**)  Click here for additional data file
Genes (35): SOHLH1, TFF1, NR1H2, HNRNPAB, GTF2F1, FOLR2, NEMF, OTOP2, ABTB1, ZNF490, DBH, NHLH1, CDC42EP1, KCNK17, CLIP1, VEGFB, FGF23, GNPTAB, CACNA2D1, EXOSC5, CREB3L4, PGM2, PSMD4, DDX20, STC1, USP2, CIPC, TXK, PRR15L, CNPPD1, CREB5, THAP11, TAS2R16, ZNF689, ARHGAP35

Column: uxad037_suppl_supplementary_table_s1b-table_s3b.pdf-225-LOC100420758
Caption: response to symbionts, defense response to viruses, and transcription coregulator activity (Fig. 1C–F and **Supplementary Table S2**)  Click here for additional data file
Genes (30): PAQR7, SNX3, ECHDC3, REM2, A1CF, TMX2, GMPR2, MAPK1IP1L, FRAS1, ATP1A4, ADGRD2, SPRYD7, CDH6, HACL2, SLC3A1, WDR76, WDR75, COPS7B, PAN3, IRF8, STING1, LTBP1, TP53TG5, UQCRB, SKAP2, UBQLNL, EBF3, DMRTA1, HP, ARHGAP19

Column: uxad037_suppl_supplementary_table_s1b-table_s3b.pdf-226-ECM1
Caption: response to symbionts, defense response to viruses, and transcription coregulator activity (Fig. 1C–F and **Supplementary Table S2**)  Click here for additional data file
Genes (37): TIMM29, NCR1, NRROS, MACF1, GPR17, FANCG, CLMN, PRPS1L1, IL17RB, LMAN1, CCDC196, ERCC6L2, CCZ1B, GALNTL6, WIPI1, DNAJC17, PDCD1, PARP1, EMX1, PDE7A, MOGAT1, C3orf38, RILP, IFT22, RAD18, SRSF12, TMEM238L, ADGRE1, COL4A2, MBD3L2, LRRC14, GPR135, FXN, FAM110D, NXT1, PARVB, SPTBN2

Column: uxad037_suppl_supplementary_table_s1b-table_s3b.pdf-227-VILL
Caption: response to symbionts, defense response to viruses, and transcription coregulator activity (Fig. 1C–F and **Supplementary Table S2**)  Click here for additional data file
Genes (32): KLLN, SNX24, HKDC1, LOC389831, TACR2, PLA2G4D, MTNAP1, KCNV2, ZNF566, IGFBP6, MYO5A, EGLN2, DNAJB13, MTREX, CASKIN2, C8A, KLHL26, RPL3L, KIR2DS1, MRPL55, LOC728743, AK3, NPBWR1, AMOTL1, SLC25A47, TCAP, XYLB, HOXA10, KCNK15, VASP, GABRB3, PCK2

Column: uxad037_suppl_supplementary_table_s1b-table_s3b.pdf-228-DPM3
Caption: response to symbionts, defense response to viruses, and transcription coregulator activity (Fig. 1C–F and **Supplementary Table S2**)  Click here for additional data file
Genes (33): RBM4B, UBE2I, RS1, HOOK2, SERGEF, PCNX1, CAP2, DIS3L, PLSCR4, VSIG1, CD44, HPS3, MTHFR, GRIN2B, FGFBP3, PRELID2, EIF2AK4, HMOX1, DUOXA2, LIN7A, NCKAP5L, RGS9BP, THEM5, CFAP92, LRRC39, TSEN2, NOX3, LAMC1, DGKZ, TRIM45, GTF2IRD2, POU3F3, TMEM31

Column: uxad037_suppl_supplementary_table_s1b-table_s3b.pdf-229-RYR3
Caption: response to symbionts, defense response to viruses, and transcription coregulator activity (Fig. 1C–F and **Supplementary Table S2**)  Click here for additional data file
Genes (36): STOM, CCDC158, PHACTR1, SLITRK5, TSPEAR, CD81, PYGO1, MCM2, GNRHR, SLC4A11, NKAIN3, IBSP, INHBA, NDRG4, HMGB1, GNG5, RABGAP1L, IL40, CCN2, TTLL9, XPNPEP2, MST1, PCDHB11, CENPB, VSX1, HTR5A, LPAR1, COX4I1, C1orf122, ECHDC2, SLC38A5, PIAS4, GARIN1A, BCL7B, TMC1, CCN1

Column: uxad037_suppl_supplementary_table_s1b-table_s3b.pdf-230-NPR2
Caption: response to symbionts, defense response to viruses, and transcription coregulator activity (Fig. 1C–F and **Supplementary Table S2**)  Click here for additional data file
Genes (31): TFPT, KAZN, SCAF1, HMGB4, DOK7, PLEKHM3, DSC3, FLI1, MSH3, ENTREP1, MICALL2, SCP2, DHDH, SRGAP2C, TMEM239, CEL, ERICH6, TRAPPC2, NIFK, ERLIN2, ATP7B, MYEF2, TMEM45B, GIMAP5, SAXO1, SPATA1, ROPN1, CDRT15L2, DOC2B, KCNG4, ZNF821

Column: uxad037_suppl_supplementary_table_s1b-table_s3b.pdf-231-FBXO40
Caption: response to symbionts, defense response to viruses, and transcription coregulator activity (Fig. 1C–F and **Supplementary Table S2**)  Click here for additional data file
Genes (28): WDR27, FER, TLX2, MYB, ELOVL2, HGD, LY6G5C, ZNF257, ATP6V0D2, PTK6, ZNF385B, ZNF599, SUMF1, NPDC1, RBMXL1, KIAA0753, TMEM174, DNAJC4, TMEM132C, TMEM11, SENP6, ARMCX1, NEURL4, RIMOC1, TMIE, HRH4, GOLM1, WDR7

Column: uxad037_suppl_supplementary_table_s1b-table_s3b.pdf-232-SNTN
Caption: response to symbionts, defense response to viruses, and transcription coregulator activity (Fig. 1C–F and **Supplementary Table S2**)  Click here for additional data file
Genes (32): VRK3, INPP4A, OR1A1, TSPAN16, BLK, HNRNPF, SYN3, MATCAP2, C1QTNF6, FSD1, DCBLD1, CYLC1, ERG28, AZGP1, PCDH17, CFAP221, PLCB4, LSR, CARM1, PHOSPHO2, MDK, MAN2A2, IPO11, PADI2, TRIOBP, CHTF18, TMEM71, AVPI1, RSU1, SHCBP1L, ARHGEF12, NREP

Column: uxad037_suppl_supplementary_table_s1b-table_s3b.pdf-233-SP110
Caption: response to symbionts, defense response to viruses, and transcription coregulator activity (Fig. 1C–F and **Supplementary Table S2**)  Click here for additional data file
Genes (30): TOR2A, PLPPR5, INO80B, ZP4, SMTN, EPHX4, NRIP2, GIPC1, KRT73, HADH, LYSMD4, IFNLR1, BCAM, PSORS1C1, ERAL1, RC3H1, CDHR1, CHADL, SLC47A1, KLB, DUOX1, KCNA5, SIRT2, RNF152, OTUD4, RNF113A, OSM, FAM124B, MYOZ2, ILKAP

Column: uxad037_suppl_supplementary_table_s1b-table_s3b.pdf-234-LOC101927824
Caption: response to symbionts, defense response to viruses, and transcription coregulator activity (Fig. 1C–F and **Supplementary Table S2**)  Click here for additional data file
Genes (29): PGC, HRAS, KLC4, LCN1, BCS1L, LCAT, C19orf84, NPY5R, TRANK1, AHSG, TCL1B, GLI2, GALNT17, UBE2O, PTGFRN, C12orf60, WSB2, ST3GAL5, TGFBR2, B4GALNT4, DPYS, MATN4, EIF5B, CFAP126, ASIP, CASP12, DEUP1, MS4A6E, TUBB6

Column: uxad037_suppl_supplementary_table_s1b-table_s3b.pdf-235-LOC101927274
Caption: response to symbionts, defense response to viruses, and transcription coregulator activity (Fig. 1C–F and **Supplementary Table S2**)  Click here for additional data file
Genes (31): USP39, EHHADH, PHF19, SLC71A1, KCNT1, KIFAP3, TEX101, INMT, DAAM1, PLA2G2C, P2RX4, PIGX, QPCT, VPS26C, AP1M2, EVL, LGALS9, ZNF318, ME3, RPL14, ATP6V0E2, TDRP, ZFP90, EDA, ZNF519, DAZL, MAGIX, SEL1L3, ACOT12, KRTCAP3, KCNK7

Column: uxad037_suppl_supplementary_table_s1b-table_s3b.pdf-236-DCT
Caption: response to symbionts, defense response to viruses, and transcription coregulator activity (Fig. 1C–F and **Supplementary Table S2**)  Click here for additional data file
Genes (33): FGFRL1, TENM1, NPW, LECT2, SLC36A1, SYT13, C1orf94, SDK2, EDEM3, PLEKHH2, GALK2, LRRC69, FAM9C, CCR2, PIP5K1A, PSD4, EEF1D, RASA2, COL4A1, DUSP28, DET1, PPCDC, GPHA2, NUFIP2, ITPRIPL1, MOSPD3, MND1, FNDC5, EDA2R, ITIH2, GAB3, TYMP, NELFB

Column: uxad037_suppl_supplementary_table_s1b-table_s3b.pdf-237-TADA1
Caption: response to symbionts, defense response to viruses, and transcription coregulator activity (Fig. 1C–F and **Supplementary Table S2**)  Click here for additional data file
Genes (36): FLT3, RTP5, LRTM1, TAS2R19, TARS3, SRC, KLRF1, LPCAT2, HSPH1, YWHAH, CDYL, ALPK1, IL21R, ORC6, NET1, C20orf202, NUBP2, ALDH8A1, HSF2BP, HBZ, SPSB4, MRRF, SLC25A36, TMEM91, NDUFA13, PRMT5, RARA, HYAL1, P4HA2, ARL5C, INPP5J, TREM1, GLT1D1, SPATA19, TMEM185B, GHRH

Column: uxad037_suppl_supplementary_table_s1b-table_s3b.pdf-238-LOC151484
Caption: response to symbionts, defense response to viruses, and transcription coregulator activity (Fig. 1C–F and **Supplementary Table S2**)  Click here for additional data file
Genes (31): DCD, GUCY2D, MRPL18, FXYD7, SLC39A7, C14orf180, SDHAF1, RABGGTA, DENND2A, TBX21, BRD1, ACR, GLIS2, CDC42BPA, GSDME, PDCD1LG2, RAD54B, SEPTIN3, DNAJC21, SAC3D1, AOPEP, ANKRD30B, PXDNL, H2AJ, GRB10, SRSF1, TMEM86A, FRMD3, EXT2, DTD2, C15orf61

Column: uxad037_suppl_supplementary_table_s1b-table_s3b.pdf-239-CARMIL2
Caption: response to symbionts, defense response to viruses, and transcription coregulator activity (Fig. 1C–F and **Supplementary Table S2**)  Click here for additional data file
Genes (35): CUL3, SIGMAR1, SAXO2, SLC25A39, PIGO, MVD, CLBA1, GOT1, MBOAT1, KIR2DL4, MGAT1, ZNF474, RNF38, MMRN1, TBC1D22A, DHX40, TOMM20, RESF1, RNF123, PCID2, SLC22A6, HJV, PTK2, TRAPPC6A, LSMEM2, COPRS, ARMCX4, PCDHGA1, DECR1, RAB3A, APOBR, HSD17B7, SRSF6, ITGB4, RBMS1

Column: uxad037_suppl_supplementary_table_s1b-table_s3b.pdf-240-RPP30
Caption: response to symbionts, defense response to viruses, and transcription coregulator activity (Fig. 1C–F and **Supplementary Table S2**)  Click here for additional data file
Genes (37): FAM185A, LGALS12, PRDM11, SULF2, GHRL, STXBP1, VN1R1, CAPN2, PLPP1, DENND2D, AKT3, SMAP1, MYL3, ATG14, NT5C, SLC35E4, SPIN1, CYP19A1, NRXN1, PCDH12, DHX34, PKD1L1, HBS1L, NMRK2, CSRP3, SCEL, GCGR, ART3, KIAA0232, EIF2D, TRIO, PTGDS, FCGR1A, SLC25A14, CA7, GRHL2, FAM131C

Column: uxad037_suppl_supplementary_table_s1b-table_s3b.pdf-241-ADGRB3
Caption: response to symbionts, defense response to viruses, and transcription coregulator activity (Fig. 1C–F and **Supplementary Table S2**)  Click here for additional data file
Genes (33): GFRA1, DTWD1, DNAJB2, NUP98, CTH, CYB5D1, LMNB2, PRSS58, COLEC12, PIF1, G0S2, SENP2, ADAMTS15, TRIM46, KIAA0319L, ABI3, KCTD21, COL11A1, SUDS3, YPEL3, ABCC2, MRPL4, ACY3, CYP4F12, CCDC102B, WNT6, ZNF580, SLC12A3, XKRX, KCNQ2, ADH1C, DNPEP, GH1

Column: uxad037_suppl_supplementary_table_s1b-table_s3b.pdf-242-CA5B
Caption: response to symbionts, defense response to viruses, and transcription coregulator activity (Fig. 1C–F and **Supplementary Table S2**)  Click here for additional data file
Genes (36): PRDX2, YRDC, GDF5, BLMH, PPP1R36, HS3ST5, SIDT1, FGF3, DLG1, BTG2, CTBS, AKAP6, MACF1, ATP5MC3, GRIA4, ICOSLG, CAPS, SLCO4C1, HCRT, GPR27, ANXA2R, PIGL, FPR2, PNMA8B, FUT2, H3-3A, SUPT7L, HK2, CLSPN, ZNF853, RBM26, MRPS12, C8orf82, GRPR, CFAP70, CREB1

Column: uxad037_suppl_supplementary_table_s1b-table_s3b.pdf-243-EDF1
Caption: response to symbionts, defense response to viruses, and transcription coregulator activity (Fig. 1C–F and **Supplementary Table S2**)  Click here for additional data file
Genes (37): ALS2, GPHN, MC5R, ADSL, SLC6A1, KASH5, ATP9A, PRR22, SOX14, CDC42EP3, FCAR, KLHL32, IL6, IFT56, ERMP1, LRRC23, CCDC85A, PRR12, CETP, PRKD1, TOGARAM2, SCGB1D1, M1AP, CDK10, DUSP14, ENO3, MITF, TNNI3, NME8, METTL21A, DENND3, TMEM266, FAM184B, PLAGL2, IFT172, ZNF71, ITGB3BP

Column: uxad037_suppl_supplementary_table_s1b-table_s3b.pdf-244-RNF215
Caption: response to symbionts, defense response to viruses, and transcription coregulator activity (Fig. 1C–F and **Supplementary Table S2**)  Click here for additional data file
Genes (32): ATXN7L1, SMOX, SRMS, UGT1A6, ZNF649, MSANTD1, KIF5A, PLD3, REG3G, DCLK2, AGAP6, MVP, DQX1, GADD45G, BACE1, LILRB4, SLC16A11, RIPOR3, LACRT, CASP6, SLC43A2, PTPN9, DHX38, AK7, COQ10A, CPM, NKX2-8, PLXNA3, CNP, MAST4, KRT27, C2orf80

Column: uxad037_suppl_supplementary_table_s1b-table_s3b.pdf-245-FLJ30064
Caption: response to symbionts, defense response to viruses, and transcription coregulator activity (Fig. 1C–F and **Supplementary Table S2**)  Click here for additional data file
Genes (32): MTMR10, ZNF41, MYOG, KRTAP10-11, TP63, ANKIB1, HEG1, CCS, RGN, MS4A5, DDX21, SELENON, CD163, RAVER2, AFAP1L2, PNMA2, DEFA6, FCGR2A, COIL, LOXHD1, CXCR3, USB1, IL1RAP, TMEM67, TG, KCTD17, CEP192, POGLUT2, DCAF4L2, C2CD4B, GARIN3, CRYM

Column: uxad037_suppl_supplementary_table_s1b-table_s3b.pdf-246-COG4
Caption: response to symbionts, defense response to viruses, and transcription coregulator activity (Fig. 1C–F and **Supplementary Table S2**)  Click here for additional data file
Genes (30): VSTM2A, CLEC4G, SORCS2, PDE8A, ADGRB1, LDAF1, PRRG4, PDGFRL, ANKS4B, HECTD4, LRFN3, SLC38A4, NRL, RIN1, TMEM186, VASH1, BSG, ZFHX4, ANLN, CD99, FHIP1A, MT4, PAPSS2, EXOC6B, CGA, STK31, SIX4, TNXB, MCM4, ZNF704

Column: uxad037_suppl_supplementary_table_s1b-table_s3b.pdf-247-IDO1
Caption: response to symbionts, defense response to viruses, and transcription coregulator activity (Fig. 1C–F and **Supplementary Table S2**)  Click here for additional data file
Genes (31): GPR21, CCHCR1, ME2, SPATA6, TDRKH, HGF, ESPN, CSE1L, RMDN3, ANO9, NEURL2, HES1, NT5DC3, TSR3, CPLANE2, TYW1, FBXO16, H1-1, NFKBIE, SRRM4, UBB, PPFIA1, KIAA1217, GGT6, TLR2, SLC8A1, C6orf141, WFS1, ACY1, TTC8, CYP2S1

Column: uxad037_suppl_supplementary_table_s1b-table_s3b.pdf-248-CADPS2
Caption: response to symbionts, defense response to viruses, and transcription coregulator activity (Fig. 1C–F and **Supplementary Table S2**)  Click here for additional data file
Genes (31): AGPAT4, SYTL2, PDE6A, TSPAN13, CYP17A1, ATP10A, FGFBP2, KCNE2, SPMIP5, ZNF589, CTAGE1, TMC2, KLHL27, GET3, DNAJC18, UBAP1, FAAH2, IL23R, SLC35G1, PRR7, MTFMT, KCNJ4, IMP4, SCARA3, CALB1, TOMM22, SLC44A5, YTHDF2, KIAA2012, AVPR1A, ATF6

Column: uxad037_suppl_supplementary_table_s1b-table_s3b.pdf-249-APOL1
Caption: response to symbionts, defense response to viruses, and transcription coregulator activity (Fig. 1C–F and **Supplementary Table S2**)  Click here for additional data file
Genes (30): PPIF, PNMA6A, P3H4, HOXD11, YKT6, NR2F6, PRICKLE1, BIN1, NLGN4X, NCAPD3, ANG, FRY, PLXDC2, FKBP14, C1orf87, PRAMEF11, NPR3, GTPBP10, DDA1, NR1I3, TTC39A, SLITRK2, AADACL2, TEKT1, ANOS1, MAP3K7CL, DUSP22, ZBTB14, MRPL57, NRCAM

Column: uxad037_suppl_supplementary_table_s1b-table_s3b.pdf-250-RNF43
Caption: response to symbionts, defense response to viruses, and transcription coregulator activity (Fig. 1C–F and **Supplementary Table S2**)  Click here for additional data file
Genes (33): KPTN, GAN, GDI2, HPGDS, ZNF791, AMER1, NKD2, MTX3, RAB22A, VSTM4, IRAG1, FA2H, MAF1, MFSD2A, GBGT1, ZNF641, HCST, FAM178B, TMEM200B, SEMA3E, RNF133, HHIP, SULF1, CYB561D2, PLCL1, DCBLD2, PQBP1, DCDC2B, FOXA3, SLC22A2, OR7C1, CPLX3, PEX5L

Column: uxad037_suppl_supplementary_table_s1b-table_s3b.pdf-251-PCTP
Caption: response to symbionts, defense response to viruses, and transcription coregulator activity (Fig. 1C–F and **Supplementary Table S2**)  Click here for additional data file
Genes (32): CYP4F8, TUBB2B, SRRM3, GRK3, HAPLN4, PSMA8, GEMIN6, CTDP1, ATP6V0A4, SGK2, EVX1, CALHM1, FOXO3, WDR5, PSRC1, KDSR, IFTAP, TARP, LIAS, ZBTB2, HAUS7, DAD1, CRNKL1, TPST1, PINK1, PPP3R2, MMP16, ZNF576, CCDC197, CYP2C8, ZMYND12, PDE12

Column: uxad037_suppl_supplementary_table_s1b-table_s3b.pdf-252-DCUN1D2
Caption: response to symbionts, defense response to viruses, and transcription coregulator activity (Fig. 1C–F and **Supplementary Table S2**)  Click here for additional data file
Genes (31): FAAH, PIM3, LRP4, B3GNT8, KYAT3, ST8SIA3, ZSCAN1, CYP2A13, IKZF4, FOXF1, VXN, SIRPG, GPC6, SLC3A2, DLX4, LAIR1, CNGA1, CUEDC2, SOX3, FAAP20, CRMP1, ZNF44, NOS2, EIF2B2, SLC32A1, NTN4, OR2J3, UXS1, CD109, JPT1, CHD1L

Column: uxad037_suppl_supplementary_table_s1b-table_s3b.pdf-253-LOC101927640
Caption: response to symbionts, defense response to viruses, and transcription coregulator activity (Fig. 1C–F and **Supplementary Table S2**)  Click here for additional data file
Genes (28): CRP, KIR2DL1, CDYL2, RHBDF2, OR1C1, OR2C1, SMKR1, SFMBT2, ADGRF1, INSL6, PBOV1, RANBP2, NSDHL, FAM131B, PIEZO1, LRRC49, CDH3, SYDE2, SEMA3A, ALOXE3, CCDC27, HOXD13, MRC1, GCKR, AQP1, C2CD2L, MMP8, TMEM204

Column: uxad037_suppl_supplementary_table_s1b-table_s3b.pdf-254-ACP2
Caption: response to symbionts, defense response to viruses, and transcription coregulator activity (Fig. 1C–F and **Supplementary Table S2**)  Click here for additional data file
Genes (34): PFKFB3, CITED1, MASP2, HPS4, CCDC137, CBR4, TMTC2, FOXM1, DNAAF1, SLC37A4, CBLN3, TMEM115, H2BC11, CCL21, ANKS1B, SSNA1, OR2A4, KCNA7, KHDC1L, RDH12, GLP2R, MANF, SDF2L1, KCNK12, TCEA1, TMA7, ONECUT3, ERV3-1, TRIB2, SAPCD2, POLL, SLC46A3, GPRIN1, TNP2

Column: uxad037_suppl_supplementary_table_s1b-table_s3b.pdf-255-RSBN1L
Caption: response to symbionts, defense response to viruses, and transcription coregulator activity (Fig. 1C–F and **Supplementary Table S2**)  Click here for additional data file
Genes (29): DLG5, C2orf15, KIR2DL2, ALDH1B1, LMTK2, ARG1, FAM174B, MUCL3, SOX10, NOX1, TBC1D8, TUG1, C3AR1, SLC20A1, LINS1, ZCWPW1, ADGRL3, SUN1, EDN1, BTG1, FAN1, MAP3K6, FBXW5, IL33, PPID, TMSB4Y, PPP2R5E, CCDC134, TAOK1

Column: uxad037_suppl_supplementary_table_s1b-table_s3b.pdf-256-BNIP3L
Caption: response to symbionts, defense response to viruses, and transcription coregulator activity (Fig. 1C–F and **Supplementary Table S2**)  Click here for additional data file
Genes (32): SSR4, TCF15, ZBTB9, CCDC178, ABL2, NAA40, TMEM220, DNAJC14, WTIP, AZU1, ANKRD44, PRKX, POPDC3, CRACDL, HTRA2, FBL, CABP7, WIPF3, C1S, SEC62, LEP, BCAS4, OR2B3, COL18A1, ECSIT, CCN5, SYBU, PEX19, PRRG1, SLC35F6, ZNF667, CDC5L

Column: uxad037_suppl_supplementary_table_s1b-table_s3b.pdf-257-ALKBH7
Caption: response to symbionts, defense response to viruses, and transcription coregulator activity (Fig. 1C–F and **Supplementary Table S2**)  Click here for additional data file
Genes (35): FCRLA, PKIG, CCL22, GLYCTK, RPL36AL, CAMP, GGCX, C4orf36, CHRM2, RAMP3, NAALADL2, CTSC, DIRAS2, UAP1L1, GIMAP8, AKAP5, RAB6A, SNX1, PBRM1, ADA2, ASPG, ADAM17, ASB11, CECR2, C6orf132, SLC33A2, IFNA7, CPT1A, RMC1, SULT2B1, MAP3K9, SLC17A1, FAM174C, ICMT, TNFRSF14

Column: uxad037_suppl_supplementary_table_s1b-table_s3b.pdf-258-MRM1
Caption: response to symbionts, defense response to viruses, and transcription coregulator activity (Fig. 1C–F and **Supplementary Table S2**)  Click here for additional data file
Genes (32): MED31, SPINK4, EXOSC9, CCN6, A4GALT, DPP3, PIWIL1, IFNA5, KLRG2, TOMM70, CCSER2, HP1BP3, CC2D2A, ANP32D, SHISA9, UNC5C, SLA, AGA, CA5A, MTIF2, ALPL, GSTK1, PIP5K1B, GREM1, PPP1R1B, ARHGEF4, SYNE2, PAXIP1, NINJ2, DAZAP1, ERLN, GART

Column: uxad037_suppl_supplementary_table_s1b-table_s3b.pdf-259-DLG5-AS1
Caption: response to symbionts, defense response to viruses, and transcription coregulator activity (Fig. 1C–F and **Supplementary Table S2**)  Click here for additional data file
Genes (36): IL36R, C20orf141, PSAP, FAM47C, AKAP10, NPAT, ERCC1, KDR, TSFM, HEATR3, BNC1, GPC5, LAG3, CLCA2, CFAP96, ROBO1, SACK1B, SPRR2G, SPHK1, TMEM154, H4C9, EGFL7, FOXF2, ELSPBP1, ZC3HAV1L, GSTZ1, ELP5, CENPM, SIGLEC6, NOM1, SMPDL3A, ZNF526, RBM3, CNGB3, CSF1R, KIRREL1

Column: uxad037_suppl_supplementary_table_s1b-table_s3b.pdf-260-AFG3L2
Caption: response to symbionts, defense response to viruses, and transcription coregulator activity (Fig. 1C–F and **Supplementary Table S2**)  Click here for additional data file
Genes (36): ATAD5, ANO6, RELT, OR2H2, TUSC3, KRT85, ADH4, SSTR2, SCRG1, SLC4A1, SMARCAL1, CDX4, TUBB3, ARFGEF1, EQTN, PTPRD, SLC2A6, OR2L2, MCHR1, SHISA4, TMEM106C, AMELY, EXOC3L4, HDHD5, CPA6, RBM38, CST4, KIR2DL5A, PEBP4, TRAF3IP3, FABP7, RXRG, GIMAP6, KRT8, ZIK1, FOLR1

Column: uxad037_suppl_supplementary_table_s1b-table_s3b.pdf-261-OPLAH
Caption: response to symbionts, defense response to viruses, and transcription coregulator activity (Fig. 1C–F and **Supplementary Table S2**)  Click here for additional data file
Genes (33): PTPN3, DIPK2B, RBFOX3, KRTAP17-1, GOSR2, WDR86, CFAP107, ELOVL7, PTCH2, RANBP10, AGAP9, CCDC106, RREB1, SEPTIN7, TSKS, PUDP, MYOM3, TOR4A, ATXN3L, CC2D1A, NOL3, BARX1, TFE3, FKBP11, CFAP206, SPAG17, PPP1R35, IHH, SMARCD3, OTUD3, DTX4, POC1A, ANKRD13A

Column: uxad037_suppl_supplementary_table_s1b-table_s3b.pdf-262-PTPN13
Caption: response to symbionts, defense response to viruses, and transcription coregulator activity (Fig. 1C–F and **Supplementary Table S2**)  Click here for additional data file
Genes (27): PSMB2, TEAD1, ALKBH4, ADRA1D, HAND1, GTF2IRD1, LRRC45, KLK5, SLC35D2, ATG101, B3GALNT1, INIP, SPRY4, MIDN, SLC52A3, SET, ANXA5, FAM171B, CEP19, SYT5, DDRGK1, TNMD, ARMC9, ARSB, GABARAPL2, PROX1, KRT78

Column: uxad037_suppl_supplementary_table_s1b-table_s3b.pdf-263-GEMIN5
Caption: response to symbionts, defense response to viruses, and transcription coregulator activity (Fig. 1C–F and **Supplementary Table S2**)  Click here for additional data file
Genes (34): KANK1, GNMT, MRPS2, RGS7BP, TPH1, VEGFA, ATP5F1A, ZNF134, RARB, DHRS7B, ZFYVE19, ATG12, KCNMB3, CTNNAL1, MOV10L1, ZIC4, LYPD6B, DGAT1, AIFM3, RPL22, PRR13, MMAB, SFRP5, MPIG6B, EFNB1, CFAP298, GJB4, ADAM18, NCR3, DHRS7C, PDPN, EID2, SVEP1, PDGFRA

Column: uxad037_suppl_supplementary_table_s1b-table_s3b.pdf-264-METTL3
Caption: response to symbionts, defense response to viruses, and transcription coregulator activity (Fig. 1C–F and **Supplementary Table S2**)  Click here for additional data file
Genes (32): ASIC5, PRSS36, TRIM21, DYNC1I1, GNRH1, ZNF528, B4GALNT3, ACTL9, RPL29, KLK14, NAXD, KCNJ2, TICRR, GPR83, PEX11B, ZFP30, FAIM2, RAB27B, HACD1, AFAP1, CRISP2, HCAR1, CBLN2, CRACR2B, TINCR, ENTPD7, POM121L2, HCRTR1, ALPI, SOX30, DDX4, SLC25A25

Column: uxad037_suppl_supplementary_table_s1b-table_s3b.pdf-265-PITPNM3
Caption: response to symbionts, defense response to viruses, and transcription coregulator activity (Fig. 1C–F and **Supplementary Table S2**)  Click here for additional data file
Genes (31): MKS1, RNF180, CACNG3, GLUD1, RABGEF1, LILRA2, POLR3G, STK38, PARP6, CD84, ZIC2, KIDINS220, FNIP2, RNF183, PDZD2, SPIRE1, BCL9, MSS51, WASF3, MYO1B, SLC26A9, ACKR3, NGLY1, CFTR, ZNF16, CHRDL1, SLC35F1, PCDHGC4, TPD52L3, CXXC4, OR7C2

Column: uxad037_suppl_supplementary_table_s1b-table_s3b.pdf-266-FLJ45513
Caption: response to symbionts, defense response to viruses, and transcription coregulator activity (Fig. 1C–F and **Supplementary Table S2**)  Click here for additional data file
Genes (36): PLK2, PTPN11, EIF3C, TDRD3, EPCAM, COL3A1, ABCB5, MGMT, MORF4L1, TNFSF8, DRC3, EBLN2, PBX2, ATP5MF, PEX7, MSANTD2, RTN2, PAQR9, ALPL, ACBD4, THAP7, CNGB1, NUDT14, FOXN1, ABCG2, P2RX3, MARVELD2, KRR1, SERBP1, ITGAD, GPR156, CFAP95, NOL7, LDB2, NOAZFP, COL6A5

Column: uxad037_suppl_supplementary_table_s1b-table_s3b.pdf-267-LY9
Caption: response to symbionts, defense response to viruses, and transcription coregulator activity (Fig. 1C–F and **Supplementary Table S2**)  Click here for additional data file
Genes (28): MIMS2, SPACA9, NUCB2, NDUFS1, CNFN, OLAH, ADIRF, KHDRBS3, AMPD1, SLAMF1, CFI, CNDP1, SNRPA1, SYNJ1, GAB4, CSRP2, PGM2L1, CALHM2, BACH2, CYP2W1, BAALC, MCFD2, CDHR2, SLC50A1, FSTL1, PPIL6, NEUROD1, DOK4

Column: uxad037_suppl_supplementary_table_s1b-table_s3b.pdf-268-TNIK
Caption: response to symbionts, defense response to viruses, and transcription coregulator activity (Fig. 1C–F and **Supplementary Table S2**)  Click here for additional data file
Genes (34): TSACC, SDC4, LIN7C, MAPK8IP1, PNOC, HOXC12, ANKDD1A, GLA, DENND5A, PDZK1, ZBTB45, PGRMC1, CYP11A1, CENPA, ARSD, CD19, EML4, NPY, ZNF582, ORC1, MIEF2, SPEM2, OR1F1, NOP9, FLOT1, BMPER, LOC100129098, CLEC4C, SLC25A53, ZNF549, HJURP, IQCH, ITIH5, BOLL

Column: uxad037_suppl_supplementary_table_s1b-table_s3b.pdf-269-PSMA3-AS1
Caption: response to symbionts, defense response to viruses, and transcription coregulator activity (Fig. 1C–F and **Supplementary Table S2**)  Click here for additional data file
Genes (30): SELL, PAPLN, SGCB, PFKFB1, TPPP2, PEMT, TDRD9, SERPINA3, CYP2J2, CTHRC1, TBATA, TNS1, ASAP1, PCDHGA8, TRPC3, KCNQ4, RPL11, CRIP2, RASD1, CRLF1, CCNB3, TWIST2, DSEL, INVS, MTCL1, ALYREF, ECH1, WFDC5, ADAMTSL1, PROK1

Column: uxad037_suppl_supplementary_table_s1b-table_s3b.pdf-270-PARD6A
Caption: response to symbionts, defense response to viruses, and transcription coregulator activity (Fig. 1C–F and **Supplementary Table S2**)  Click here for additional data file
Genes (38): MED9, SOX7, ZBED6, HOXA4, FKBP15, MYO18A, CYLC2, MAGEH1, PALMD, TAL2, TMEM61, NR3C1, HOXC4, RARRES2, STUB1, ZNF836, GUCA2B, ANKRD35, CCDC182, B4GALT4, BID, RPP38, UIMC1, PAX3, CDKN2A, SLC17A2, HNRNPDL, RENBP, PTEN, TMEM41B, ADAP1, FBXO33, PAK3, PTPN4, CP, TNK2, MLH3, OR10A4
